Paper: PMC8873204 (part 2 of 4)
Gene lists read by software from the paper's tables and supplementary files (Rummagene). Names were converted to human gene symbols, whatever the organism studied; row order is not kept.

Column: 41467_2022_28569_MOESM5_ESM.xlsx-2D-Unnamed_1
Caption: hCEcto and hCEcto E6E7 cells were infected with C. trachomatis for 48 h in **2**  Supplementary Data 2
Genes (1698): LYPD8, SUMO3, COXFA4, TMEM97, AIMP2, HSPBP1, NME5, FAM241A, ESF1, ABITRAM, FBXO27, DYRK3, PDZD11, ST13, DDTL, FIS1, SRR, ANKRD16, MEGF10, SFR1, URB2, MPI, NIPSNAP2, THEM4, RPL27A, PCP4L1, ATPSCKMT, DTWD2, VSTM2L, VPS26C, GSPT2, EIF4E, HOXC13, RPSA, CATSPERZ, WDR43, PCCB, DNMT1, DPM3, NIPSNAP3B, MRPL47, THAP10, MROH2A, RCCD1, TNS2, AK2, PRADC1, TSN, AASDHPPT, CHAMP1, LYRM4, SURF2, H2AC11, KXD1, PHOSPHO2, WDR77, CREB3L4, MSH3, HNRNPA1, FASN, MYBBP1A, CCDC122, NPRL2, RNLS, PEX39, MRPL30, GGACT, ZNF436, MYOM2, SLC25A15, TRMT6, CEP20, MRTO4, ANAPC16, MTERF1, CAMLG, LRRC73, KRT10, MRPL34, NOL10, PHYHD1, RPF2, NLE1, GLRX5, MAP9, IFT56, C2orf81, SLC25A33, EXOSC5, STARD7, GNG10, HINT2, LIAS, POLR3K, MYO15B, DEPDC7, MRPL43, H3C10, COA5, FIBP, BNIP1, SNAPC1, MGMT, KLLN, BRD8, METAP1D, KAZALD1, TMEM14A, ALDH9A1, MRPS28, ANKMY1, PRPS2, RDH5, GYPA, RPL21, CTU2, UFSP1, PLGRKT, PDCL3, ST6GALNAC4, THAP12, RAN, ADH5, DCXR, C3orf18, PFDN4, RANGRF, ATRAID, MT1G, BTF3L4, RTBDN, PLA2G12A, PANK1, IPO4, NUP35, DRC9, IMMP1L, AKR7L, PARS2, COA6, ACSM1, GXYLT2, BFSP1, GSTZ1, CCNH, GCFC2, ARL4D, AMER1, NDUFB3, H1-5, PCTP, ARMC6, LCMT2, RPL22L1, LACTB2, HOXA11, HSD17B8, HGH1, RWDD4, CCDC51, HPRT1, NDUFAF3, GPRASP2, VDAC1, L3HYPDH, IGSF22, CCT3, FOXRED1, LYAR, RGCC, MRPL40, JDP2, MAP7D3, C10orf67, CCT6A, KANTR, UQCRB, ARL2, HDHD5, TSLIG2, MKKS, ATP5MC1, ZNHIT6, PTGR2, CYC1, NAA10, TATDN3, INIP, PLB1, NAA15, RRP15, CETN3, HOXA2, TRAP1, TIMM13, MRPS24, SMUG1, SPSB2, NOLC1, UQCRH, C11orf71, TMEM177, RERG, IFT22, UROD, RPAP3, MTPAP, FAM43A, RPL35, EID1, NUPR2, NSUN6, APOM, EARS2, TTC27, ASIC2, POLR2I, MTFMT, CCL24, GEMIN8, GPN3, BCS1L, NAA11, NARS2, RIOX2, CORT, SNRPD1, RRP1B, GSR, CPT2, GTF2H3, SAP18, LRPPRC, STX19, POLE4, DCPS, DIMT1, SHD, AOX1, KIF9, DPH5, XRCC6, STOML2, SESN1, ANAPC13, GLO1, SYCE3, LANCL3, CLEC11A, MRPS35, RFESD, PDK3, NT5C3B, SLC25A32, APRT, POLR1H, KRT37, RBKS, AKAP19, BLOC1S1, POLR2E, GPHN, NDUFA11, COX5B, TNIK, TRMT5, PNPT1, AIFM1, HOXA7, CEP15, TRIQK, HSD17B10, TPRKB, MTCH2, PHYH, PDCD5, SPATA24, ARHGAP22, STAR, CEBPZ, PNO1, COX14, CINP, TIMM44, POP5, MAOB, MDH1, EMX1, FABP12, ARL4A, TRIAP1, NAT10, ACYP2, SRM, HDHD2, NDUFB6, ACTL10, TBXAS1, METTL23, PDLIM1, TIPRL, RTL8B, GADD45GIP1, POLR1A, ZNF511, RPL23A, TSLIG1, CMC4, MRPL18, SGF29, SNRPD2, SWSAP1, RHNO1, PCBD1, SERF1B, THNSL1, PAM16, DDX19A, RPL37A, COQ6, PSORS1C2, ACOT1, MCTS1, TCEA2, SMIM19, EXOSC3, SALL2, SPA17, TRMT1L, PSME3IP1, DNAAF4, DDX49, MCRIP2, TRAPPC2L, FAF1, RAB21, TLN2, CCDC157, IMPA2, BACC1, RPS3A, MORN1, SCOC, CRYL1, ZNF215, LOC728743, FYB1, UBE2N, CISD1, FCER1G, ACY1, BRIX1, RASL11B, KLHL13, HSPD1, HSPE1, PACRGL, SNCA, NME1, NDUFA7, PYCARD, ILF2, YDJC, C11orf65, DNAAF10, C2orf72, OGDHL, MLH1, BLOC1S5, ANP32A, RETREG1, CRADD, MPHOSPH6, PDCD2L, SNRPG, VAX2, UBL7, MRPL51, ELP4, PDE3B, RXYLT1, FABP5, PLPBP, ETFB, CD300E, IFT25, DHRS4, RPS26, SSBP1, UBE3D, MAOA, HSP90AB1, RASGRP1, FOXO6, FUOM, MMACHC, PRKACB, GCOM1, SLC7A8, SMARCD3, IMMP2L, FH, KLHDC9, FAM185A, C2orf76, MLIP, PRDX3, H2AC13, NQO2, MRPS33, IDH3B, RPL15, ALDH5A1, PIAS2, NFIA, LYSMD2, PRPS1, WASF3, TP53RK, TSLIG3A, CZIB, ATP5MJ, NOB1, IFRD2, NT5DC1, XPNPEP3, ACADSB, DHRS4L2, SMIM20, DUSP22, COMMD10, ARHGAP18, LNP1, KYAT3, GPRIN2, THAP6, SMIM10L1, TTLL11, RMND1, PDSS2, TRAPPC4, POLR2K, CCDC71, CLPB, CCDC85B, ACAT1, SLC25A5, CAND1, TFB2M, DIS3L, DYNC2H1, PECR, METTL8, ATG4C, ALDH7A1, ZNF658, RPL7, SERP2, PNPLA4, KIAA1143, IVD, AKR7A3, GPX1, FANCF, VWA8, HEXIM2, BCL7C, NOL11, RCL1, ARMCX2, ATG3, NUDT6, SLC19A1, ISCA1, SF3B5, NFU1, VBP1, IAH1, ATP5F1D, NPM1, ZSCAN5A, RRN3, MRPL21, TOMM40, CHLSN, DNAJB4, DDX21, ASPHD1, GPR88, COMMD4, HSPA4L, COPS8, FKBP7, MRPS14, MRPS22, GAMT, PLAAT1, ZNF30, OARD1, HSPA14, EVA1C, NDUFS3, DDX10, THTPA, MACROH2A2, GPATCH4, FARS2, ENSA, ISOC2, AKR7A2, DEPTOR, NDUFA12, ZNF593, GSTA4, WDR36, MRPS2, NDUFA5, PTGES3, LHPP, UTP15, CCT5, HNRNPA0, ADISSP, MRM1, MRPL42, LZIC, ZDHHC20, PPIH, PSMG2, SNRPB2, ANKRD46, DDX46, IRS1, SHLD1, MTERF2, NTHL1, AFG1L, MPC1, PAK1IP1, NDUFV3, SCFD2, SUMO1, NDUFAF8, PIK3R1, ZNF385C, GSTM1, SLC25A10, WDR3, ZNF691, SRRD, MRPL13, RIDA, ZNG1E, RABL3, SMYD5, MIX23, TRUB2, EFCAB10, POMC, MRPL16, NUDCD2, COPS9, PAIP2B, BLVRA, RASL11A, HAUS2, ALDH6A1, ERH, C8orf48, MACROD1, ECHS1, RPS10, ERCC8, PDHB, SPATA6L, EIF1AY, PREPL, CPLANE2, RUVBL1, UQCC5, DNLZ, MRPL54, FGGY, MRPL15, MPP1, RAD50, THG1L, METTL18, RIBC1, CCDC171, DTD2, POP4, FGFBP3, NUDT7, CMSS1, MYBL1, WDR74, POLR1E, RIOK2, TMEM258, TMT1A, MRPS21, POLR1C, SLX9, GRHPR, MALSU1, DRC8, PPAT, TSNAX, BRD3OS, TRIM16, SWI5, AK7, B9D1, TMEM141, TEFM, RORC, PSTPIP2, SUCLG1, INTS13, GPALPP1, HAUS4, NDUFC1, GCSH, PLIN4, SETMAR, MYG1, FAM13A, TTC32, H4C12, SLC25A12, LSM4, ZNRD2, CYB5D1, FANCD2, HNRNPAB, NSMCE4A, GNPDA1, ZNF706, NUTM2D, C15orf40, TRPC6, SRGAP3, COA1, TMEM216, TMIGD2, FUNDC2, GTF2H5, WWOX, NME7, CFAP92, BYSL, DGUOK, ZNF488, OSBPL1A, CAVIN2, LURAP1, NDUFAF2, TKFC, MRPS9, GLDC, FGF7, CCT2, SRFBP1, NAP1L1, SENP1, ATF7, NOC3L, PEX12, SDHC, YBEY, ELP5, STK32C, LSM3, EAF2, BOP1, SETD9, SLC22A23, TIMM8A, CHURC1, MTERF3, EMG1, FBXO4, NMD3, ECE2, NBDY, MORN2, EEF2KMT, CYB5R5, FAHD2A, MRPL4, SCLY, WDR18, DTYMK, PARD6G, NUP37, LAGE3, ZNF485, TSFM, TMEM42, COPS3, MECR, EBNA1BP2, SHQ1, BCL2L11, RSL1D1, SDHD, NTAQ1, UMPS, ELOB, TSEN2, LSM6, ADPRM, CCT8, BMP7, KRT32, NXT1, POLR3GL, PA2G4, NIPSNAP3A, ARL6, H4C5, METTL5, UROS, RRP9, TMEM143, PMVK, ASNSD1, RABEP1, PIERCE1, SYT12, FAM169A, SMIM30, GCDH, ALYREF, NDUFB1, BCKDHB, DNAJC19, RMDN1, PARP1, DNAI4, SERBP1, HNRNPCL1, SLC25A6, UBE2V2, NDUFA3, KICS2, SAMD5, COX6C, RPL26L1, ANXA10, CSTF3, RBMXL1, MRPS11, COX7A2L, HMGCL, EIF1AX, SLIRP, APOBEC3C, SELENBP1, COMMD8, NOL12, RPS23, ATXN10, PAAF1, METTL26, ANAPC10, TTC4, G3BP1, SS18L2, BLMH, DHODH, PPIA, TRMT10A, FXN, EIF2S1, SUPV3L1, MRPL12, RBFA, PSMG1, MICOS13, ACTR3B, RPE, TF, TTC12, GIN1, DPCD, SPACA9, AMZ2, NAA38, PIN4, DCAF13, BEX2, MEIG1, FAM114A2, SULT1E1, ECHDC1, LDHB, NUDT3, IER5L, AP4S1, DOK3, FBXL16, WDR4, UTP11, IFT27, SPR, RPS3, RAMP1, ERI3, EIF2D, BZW2, POLR3G, RPL7L1, DBT, CYP4X1, KIT, XTBD1, MRPS18B, DKC1, COX10, C1orf53, IPO5, KRR1, MED24, ACTL6A, WDR70, CKMT1A, CCDC167, C8orf33, AKR1C4, LTC4S, TATDN1, RPL29, TTC8, BEGAIN, PMS1, MRRF, FAM47E, NUDT11, ZNF850, ARMC10, MAGOHB, IFT52, CACYBP, RUVBL2, RRM2B, CHCHD4, MTO1, MRPL58, SCAND1, DCTPP1, RPS9, ODC1, RBM45, POU3F1, TRAPPC13, TCEANC, SAMM50, SNRPD3, ZFP64, FAHD1, RPL23, SLC25A22, IFT88, KCNK15, CRIPT, MRPL17, UFSP2, IDNK, GNPNAT1, C5orf63, MRPL46, CABP5, TMEM52, PDSS1, ALDH3A2, NSA2, CHRAC1, SF3B6, RIOK1, GNAI1, PRR3, SRSF3, KCTD6, CS, NDUFA8, NMNAT1, GHR, CDPF1, ARHGDIB, FARSB, TSR2, CROT, PIGP, MRPL3, CEP19, PTGES3L-AARSD1, TCEAL2, UQCR10, SPRYD4, EXOSC1, STK31, ZNF57, LAMA2, TIMM10, MGST3, EIF2B3, DZIP3, SPART, MRPL19, OSGEPL1, COQ8A, USE1, FCF1, ADORA2B, RBM14, PTRHD1, HIVEP3, PRR7, LSM7, HNRNPH2, SMCO4, TTLL1, PRPF19, SDHAF3, LEO1, CCP110, RPA3, MRPL2, DEMA1, ARV1, TPTE2, TIMM9, CIAO2A, ABHD14A, AK8, COQ2, CUEDC2, TMEM201, CLNS1A, TXNDC17, AFMID, TMA7, PTPRS, GLYAT, GCAT, PHB1, IMPDH2, LZTS1, PRMT7, TRMT10C, HAX1, HEY1, CCNB1IP1, CTNNAL1, DENND2D, ABCE1, ORC3, DBI, ARL14EP, ATP5F1B, NIF3L1, FAM228B, BOD1, HNRNPC, GON7, KATNAL2, PRLHR, ARL5A, NABP2, IRX3, PRMT6, THYN1, ATP5MC2, PIBF1, JPH1, TAF12, WDR12, PRMT3, ZNF32, APEX1, MED27, SIVA1, GATD3, EIF3E, COX7B, NUFIP1, NOPCHAP1, PSMF1, TOE1, TXN2, ATP5PB, ACP7, MAD2L2, LAS1L, FAH, SRP72, ATXN7L1, CHCHD5, NXT2, OXCT1, ZNF343, GCK, HSD11B2, NCBP2AS2, MAN1C1, CHCHD7, RTL8A, LAMTOR4, TMEM63C, MYO1F, SMN1, H2AC20, DNAL1, CCDC34, IMPACT, TIMM21, ESR1, APTX, DNAAF2, STMP1, CAT, SPEF2, POU2AF1, DTWD1, DLAT, GCLC, NQO1, FDX1, C1QBP, RRP8, SRSF8, MRPL50, DESI1, LYPLAL1, SPATA6, EMC2, RLN2, MAGOH, NUDT14, FAM178B, ANKEF1, PDCD2, BANF1, DLK2, SEH1L, NDUFA10, RFX2, CMC1, DNAJC30, COMMD6, UNG, HSPA9, AGBL3, NDUFB7, EFCAB7, ABHD14B, MRPL22, ALKBH3, RGS14, MRPL24, CNGB1, NDUFB2, CD302, SNX12, TCTN1, PRDX6, ZCCHC7, PRKAG1, CHCHD6, SMR3A, RABEPK, ACSS1, EEF1B2, POLE3, ERCC2, NOC2L, MSI2, EXOSC7, CSKMT, SLC35D4, ASMTL, SDHB, ZSCAN12, H2AC16, CCDC18, SPRYD7, SNAPIN, PRMT1, TUBG1, AGPAT5, NAXE, FOXD2, LTV1, LRRIQ3, PIH1D2, KNL1, TNS3, SCMH1, RSL24D1, RPH3AL, OXNAD1, PDE4A, EEF1E1, GSTM3, DNAJA3, SF3A3, NIP7, NDUFAF4, RPP40, EXTL2, UTP4, NCAPD3, ALDH18A1, SNX7, ZNF771, POMP, CFD, ARRDC3, ATP5MC3, LIX1L, NSMCE1, NDUFS5, VCF2, NCBP2, WASHC3, ZMAT5, OSCP1, SLC48A1, MAP2K6, NBN, AK6, GGN, WDR89, MRPL39, AHSA1, ERP27, NUDT18, EIF5AL1, SLC43A2, MIPEP, SNU13, EEF1AKMT1, GALK1, NUCKS1, MTMR2, CYB5A, ZCCHC18, SESN3, ASB18, CLDND2, UQCC2, OXSM, POLR1F, BBS7, DMAC2L, GSTO2, CYB5B, CDK5, NMNAT3, TOMM22, CFAP68, MRPL27, IFT20, AKNAD1, DDX18, FLYWCH2, THOC3, CHCHD2, MRPS18C, TUBB, TOR2A, TANGO6, CCDC25, POLD2, SLC47A1, ETFRF1, AGK, RGS3, COA3, MBLAC2, ELAC1, C16orf95, ELOVL5, LBHD1, ATP5F1C, RAD18, C2CD4A, H4C11, DUSP23, RPL39, LYRM2, TYW3, MRPL37, MRPS26, LCE1A, PEBP1, RCBTB2, HIF1A, TCEAL8, IFT46, TRAIP, NUDT12, SAAL1, LANCL1, CCT7, RPP25L, EFCAB11, FMO4, TIMM8B, MPC2, SUCLG2, SNRPF, NUBPL, NR1H3, PLAAT5, SNAPC5, DNAAF5, GNG11, UCP2, MRPS17, METTL1, POLR2G, POLR1D, ACOT13, RAD51B, MT1M, DNAJC28, PIR, CREM, STOX1, DNPH1, TIMM50, NUCLEOLIN, IFT74, DNAH9, PFKM, SHISA5, NPHP1, MRM3, PKIA, CIBAR1, TCEAL1, RBBP9, COPS4, HSPB2, TTF2, NELFCD, TMEM82, UBA2, NDUFA6, PRDX2, INTS12, ATP5ME, GATB, LMNB2, LIPT1, MTNAP1, ACO1, ALKBH6, AKIP1, CAMK2N2, EIF3K, PINX1, COL9A3, ALDH4A1, ZNF816, MOCS2, MINDY4, CYB5D2, NDUFA2, NFYB, CSE1L, DYNLRB2, GUF1, DMAC1, SLC25A11, DYNC2LI1, MFF, COMMD1, TTC39C, REEP2, UTP20, SDSL, THOP1, CBR1, ATP5MF, ABCC6, TLDC2, APBA1, DTD1, MISO1, IFT43, URI1, PIGX, RBBP8, FBXO16, HILPDA, TIGD2, ZFAND1, FAM86B2, ZNF584, UTP23, BCAT2, COA7, CUTC, IMP4, MLLT3, IFT38, ENOX2, CHCHD3, COQ3, SOX2, TACO1, PLAC1, KCNE2, NPM3, EPGN, MRPS27, CCT4, CYCS, MRPS7, RBIS, TSTD3P, CAV2, ADAT2, LSM5, HDDC3, TYW2, VASH1, NDUFB8, EPHX2, CENPP, HACD4, TRUB1, NSL1, HYKK, MPV17, CRACR2B, LAMTOR1, SERF1A, VAV3, RDH12, TPD52L1, ADSL, MSANTD4, CHRNA5, HYPK, SOD1, POLR1G, ATP5F1A, WARS2, COQ5, SLC14A2, PIERCE2, CMC2, MDP1, CCT6B, EIF2S2, DCP1B, BRCC3, ZNF614, HIGD2A, TTC5, YBX1, COX20, UCHL5, GYG1, SMIM8, TNRC6C, RPS29, NOP16, TXNRD3, SPRED1, TLCD5, GRAMD1B, GMFB, ATP6V1E2, MTHFD2L, PRPF31, IFT80, ACD, ANKRD29, CPT1C, TRAPPC6A, ECI2, RPL5, EBPL, SNRPE, PIP4P2, DYRK4, ZBTB24, RPS2, GMPR, FSAF1, ZCRB1, SET, RGS2, PHEX, C6orf52, MOCS1, SNX10, LIAT1, PPIL1, PXMP4, CNBP, ROPN1L, MLST8, PTPN20, PSTK, FAM162A, GREB1, RNF125, WDCP, UTP18, RBMX2, HIKESHI, APIP, FKBP3, PHB2, HMGB1, MTHFS, GATC, MPPED2, METAP2, RPF1, GRWD1, PUS7, SNX17, PLIN2, FPGT, MMAB, BMAL1, C15orf61, FBXO22, SRSF10, HSDL2, COTL1, THOC7, PLA2G4A, NDUFAF1, KLF9, PSMG4, ZHX1, SMIM11, ARPIN, HAUS6, RBBP7, CWF19L2, IFTAP, KRT8, SNX5, TOMM5, NUDT5, ATOX1, GSTM4, VPS53, PNKD, POLR3H, ZRANB3, MRPL53, MRPL52, RIN1, SUB1, OAZ3, ITGAE, LRRC23, KDM1A, GRTP1, DGCR6L, POU2AF3, MRPL23, NDUFB9, SUCLA2, OMA1, LY9, THUMPD3, PEX7, SAP30, CDC123, QDPR, CDNF, CEACAM20, SRBD1, RPL22, CCDC86, C19orf73, NOP56, CCDC121, RAB40AL, CCK, RPL37, MPV17L2, UQCC1, FARSA, LSM10, SNRNP40, THADA, METTL27, ATP5PF, CETN2, MON1A, PEX3, TMEM14B, TSACC, GFM1, STAT4, CHCHD10, SYNE1, MAK16, NDUFAB1, HMGN5, KCNK12, PBX1, PES1, DNAJC8, OR51F1, PRPS1L1, MICOS10, MTRES1, TMEM126A, MAP3K14, TCFL5, VEPH1, MRPS23, RHOBTB2, SFXN4, ATIC, TOMM7, C12orf60, ERI2, COQ9, METTL15, KBTBD6, NUDT16, TBL3, COX11, DPH2, PPIE, PYCR3, ANKRD2, AASDH, MRPL45, EIF3G, HOGA1, CCDC57, SKIC8, FECH, MED11, MRPS15, CFAP97, NUDT8, H3C15, TMEM126B, BORCS7, MTIF2, SAC3D1, TXNL4A, TCOF1, RNFT2, TRIM6, ABCF2, LRRC28, EIF3J, HDDC2, G6PD, ATP23, ATP5PO, TAF9, SLC9A9, PGM1, DLX5, VPS35L, GEMIN6, TGS1, BBOF1, CRYZ, NHP2, PUM3, AGPS, TMEM182, DCUN1D5, SNRPC, AAAS, TCEAL4, CLYBL, RPA1, NAP1L5, DDT, ESD, POLR1B, SPATC1L, CISD2, SMYD3, PARK7, IDH3A, SLC25A20, LSM2, BABAM2, RPP30, BRME1, ECH1, GEMIN5, DRC12, SNUPN, POLR2F, UBXN8, PYCR2, FUNDC1, MRPL1, TRERF1, RPS14, NDUFB5, HACL1, NUDT1, HPF1, SCO1, DBF4, C10orf143, MYOT, NDUFAF6, HNRNPD, CNOT7, BOLA3, SLC1A3, MYO1A, NUDT2, SLC2A4RG, MTRFR, ZBED11, CSTF2T, MRPL20, NTPCR, SENP8, ABCC11, SDHAF4, COA4, MRPS12, BCL11B, MSR1, SH3BGR, NOP58, TCF4, RTN4IP1, RBMX, SPRY1, HMBS, PAICS, NUP133, ATRIP, NIFK, LLPH, NIPSNAP1, HMGN3, OR2T4, PTRH1, SMIM1, EPAS1, MRPL11, OLA1, CFAP36, TRAPPC1, RWDD1, BET1L, WDR35, RWDD2B, SLC25A19, ORC5, MRPL48, SIRT5, UTP14A, GMNN, RPL18A, PPARGC1B, AKR1A1, GTF2H2C_2, IRAK1BP1, FTO, PDRG1, GET3, MRPL36, BTBD16, SURF6, CFAP263, CAMP, DYNLT2B, DNASE1L3, ROM1, MYCBP, PEX11G, PNPO, COX7C, C20orf144, YWHAE, DDX39B, RRS1, SRSF7

Column: 41467_2022_28569_MOESM5_ESM.xlsx-2D-Unnamed_2
Caption: hCEcto and hCEcto E6E7 cells were infected with C. trachomatis for 48 h in **2**  Supplementary Data 2
Genes (573): CA12, NEXN, TP53I3, GP9, CARD18, GUCY1A1, SULF1, QPRT, CPQ, RASAL1, SYTL1, PPDPF, ZNF117, PITX3, KLHDC8B, LFNG, INPP5D, C5orf46, ST8SIA1, KCNK7, KRTAP9-6, CSTA, COL6A1, MARCHF2, EDA2R, HYAL4, ARHGAP33, CISD3, SNPH, FZD2, ENTPD1, VPS37D, HAPLN2, BDKRB1, BMERB1, UNCX, CHI3L1, TINAGL1, TM7SF2, NSG1, LRATD1, CD79A, LGALSL, GALNT9, OR5BS1, SHOX2, RBP2, KCNQ1, ZNF880, XG, LAMA4, PSD, EMP3, TRIM49, GJB1, H2BC14, HDGF, TIGAR, CYP4F22, LMTK1, TFEB, NEFL, H2BC18, CARD14, OR10AC1, MYLK, MUCL1, PRAMEF15, ARPC5, CEBPZOS, NFKBIL1, MAGEA6, SDK2, PCSK6, CERS4, H2AC21, CTRB2, NOBOX, H2AC12, PRDM13, C8orf58, MYO5A, DHRS11, SGK1, H2BC9, IGFBP2, LY6D, OR2M7, EFNB3, H2BC13, SPINK7, H2AC7, TRNP1, COXFA4L2, TMPRSS6, KRT77, CACFD1, CYP2B6, ZC3H11A, ZNF135, CSMD3, PLAC8, HDGFL2, SLC31A2, SPRR1A, VNN2, SUMF1, ZNF618, MGAT3, TRAFD1, UBAP2L, SPTB, MRGPRX4, ADAM15, GJA1, MAP1LC3A, FBXO2, HID1, TM7SF3, PALM, EPHA4, NRARP, NISCH, CDH16, PAMR1, RAB37, DAB2, ALG11, H2AC4, H2BC17, FKBP1B, ZNF91, CXCR3, SMIM35, PTPRN2, CAPN5, CACNA1C, KCTD21, FAM149A, PLPP1, CYP17A1, LY6G6C, KCNQ2, HS3ST6, KRT14, PDZRN3, FGF1, S100A5, H2AC8, CORO2B, COL8A1, GPR45, ARHGAP44, BORCS6, LYPD2, PFKL, UPK2, WDPCP, S100A12, H2BC3, WNT5A, CELF6, VSX1, GP1BB, SEMA5A, ZBTB7C, PADI1, PLA2G4D, RASGRP2, PRXL2A, SNURF, TUBA3D, ABLIM2, WDR97, YPEL4, KRT85, RNF225, AMOTL1, ABCG4, SIAE, ACP5, PCDHGA8, CRTC1, DPYSL3, ZNF226, HOXC6, BTBD9, WIPI1, BNIPL, INSYN1, NPB, SLC22A8, GPR137B, SLC22A7, ACOT8, LCE1E, PDIA4, CIDEA, DYNLT3, CHRM3, CEACAM19, PDZK1IP1, WASF1, MSRB3, KIF3A, MAPK11, YJEFN3, CPA4, DCN, CRYBG3, ACBD7, CAB39L, FLNC, MYMK, NKX1-2, NYX, SRGAP2C, BCAM, H1-4, H2AC15, PEG3, LIPK, ZNF157, NSG2, ITM2B, GAGE2B, DIABLO, NDUFC2, OLFM1, TCN1, TTYH1, MED25, GUCY1B1, PRAMEF14, IQSEC3, SBSN, SPINK1, PRR36, PCBP4, EML1, PINK1, ZC4H2, LGALS7, MYBPHL, PSD4, WNT10A, SELENOW, CALY, PLD2, MDM2, GRK5, EPHB6, TMED7-TICAM2, LOXL1, IGF2BP1, ZSCAN4, RPS27L, PDGFA, VSTM1, DOCK8, PCSK1N, HPGD, CARD6, NAXD, KRTAP3-3, ST3GAL5, RABAC1, OPRL1, ACOT11, ZSCAN18, BTG2, UTS2R, POT1, SATB1, CALML5, SPINK2, TPSG1, SERPINB13, HOXA10, ULK4, CCDC177, AMFR, SPINK6, P2RY1, H2BC12, EGLN3, CUL9, GLMP, ADGRV1, GYS2, ARSD, ATRX, TMEM95, SLC39A11, TRPS1, LSP1, SPATA18, PRAMEF4, CRAT, VWCE, ASPG, KLRF1, VWA3B, C14orf132, CAPN12, FEZ1, CDH11, LAMP2, PARM1, ELMO2, ACBD4, TFF1, TMEM234, MECP2, RASAL3, ZC3HAV1L, PPP1R12B, ITM2A, C5orf58, GRIN3A, MINDY1, BRINP1, CHST13, CPPED1, KLK8, EGFL7, CYP4B1, ADAMTS7, H2BC5, HEXIM1, COX6B2, GPR25, CRNN, SYNGR2, ADAP2, ZNF608, APOL1, GLTP, WDR90, NUDT9, APOE, TMEM134, TRIM10, TAF7, ZMYM3, LHX3, PTPRN, NPHS2, TNP2, GJA3, EIF4G3, CALB2, TGIF1, CT47A11, ZNF416, P4HA1, RAVER1, KIR3DL2, SHISA4, HIGD1A, GPR150, OLFML1, IL1RN, SHF, NUTM2A, CCL4, CLIC3, SLC35F3, MUC21, TNFRSF10C, LBX1, LIPI, IRAG2, APH1B, OPTN, H2AC6, FBN2, GPX2, HSPA1B, GM2A, ERV3-1, CLCA4, HCN2, SRRM3, SLC16A4, SIRAL2, KRTDAP, CYP2U1, TRIM13, SELENOM, GPR155, DNM1, SLC66A3, ACADVL, DISP2, CLCA2, MXI1, LYNX1, KCTD19, FAM3B, HES5, ZNF713, BCL11A, EYS, POLR2J2, UCP3, ZNF2, HIC1, TMEM40, LCE1D, ZNF561, RBP7, PCDH19, VAV1, AQP5, CARMIL2, FAM3D, XDH, POLR2H, MAT2A, YWHAZ, NDN, PKD2, CIMAP1D, PGAP1, RPTN, EEF1A2, H2BC15, ALDH3B1, ZNF625, GSN, LYPLA2, KCTD17, MXRA7, EPS8L3, SLC39A2, CTNNB1, AIF1L, ZSCAN31, FAM25A, GGTLC1, KRT26, MYRF, BEST3, RBM10, XPR1, CHST6, RHBDL1, CIB2, TRIM43, A4GALT, CLN5, NINJ1, CCDC126, SNCB, GGT1, PROS1, UPK3B, KRTAP19-8, H2BC11, PDE4B, LKAAEAR1, ADGRL1, ACTG2, H2AC19, CYFIP2, TMEM229B, DIPK1A, CHAT, KRT6B, CSF1, ASPNAT, NBEA, HSPA12A, MMP24OS, WBP1, FBRSL1, COL5A2, TTC7B, CST5, DDX6, PGF, KLHL6, SYNGR1, GRINA, COL9A1, OSCAR, TRIM67, DQX1, TUBB2A, RASSF3, TNNC1, ZEB1, WASHC2C, SH3GL3, AMY1C, BHLHE23, ARL14, TBC1D21, ALDH3B2, CFH, UPK1A, ACTBL2, TMEM45A, FUT7, ATP2B2, TAMALIN, ERICH4, GALNT1, ITM2C, CCM2L, ALDH1A1, KLF2, SP7, PTAFR, ZSCAN2, ICAM4, SYNC, MEGF8, MAN2B1, AMN, S100A8, TBXA2R, CARD16, COPG1, SNCG, OR5L2, S100A4, PPP1R3B, CTSO, SYT17, CXCL14, TNRC18, TESPA1, NDRG4, MYL9, H1-2, ANKRD35, FLRT3, RAB15, CYB5R3, SLC37A2, RHBG, SALL3, TGM5, NLRC3, NNAT, TSPAN31, DSG1, MRGPRX3, DPEP3, LRPAP1, NCAM1, ST6GALNAC1, TSPAN17, ALG2, FHL1, PCDHA11, CDA, PCDHB5, LTK, TUBB3, NKX2-5, SH2D1B, LETM1, SERPINB1, PODNL1, S100A9, GNAO1, NKAIN4, MON1B, ANXA9, TSPAN10
